Gene lists read by software from the paper's tables and supplementary files (Rummagene). Names were converted to human gene symbols, whatever the organism studied; row order is not kept.

Genes (223): ACP1 ADAM10 ADGRB2 ADSS2 AGO1 AKAP10 ALDOA ANKIB1 ANKRD13C ARFGEF1 ARHGAP32 ARL2 ATP6V1H BACH2 BCAT2 BEST1 BHLHE41 BOD1L2 BRPF1 BRWD1 C18orf32 CADM2 CALCOCO1 CALM3 CANX CBL CCAR1 CCDC6 CCDC9 CCDC97 CCNG1 CCNYL1 CD320 CDC25A CDC42BPB CFAP97D1 CHMP3 CLCN6 CLIC1 CLIC4 CLIC5 CPEB1 CREB1 CRY2 CS CTDNEP1 CTDSPL CTDSPL2 CTNND2 DAND5 DDR2 DEDD DENND2C DICER1 DLAT DLG2 DR1 DUSP2 DUSP4 ECE2 EGLN3 EPO ERBB4 ESR1 EVC FGF1 FKBP5 FOXK2 FOXO3 FOXP1 FOXP2 FUNDC2 FUT8 G3BP2 G6PC1 G6PC3 GALNT1 GALNTL6 GATAD2B GCNT4 GIT1 GNPDA1 GPR107 GRAMD2B GREM2 GRHL2 H1-0 HECTD3 HHIP HIF3A HNRNPU IGSF5 IHH IL18BP IL1RN KAT2A KCNJ13 KDM2A KIF5B KLHL18 LAMC1 LARP4B LMNB2 LNPEP LRATD1 LRP10 LRRC14 LUZP1 MAF1 MASP1 MBNL1 MEF2D MEIS2 MGAT5 MICU3 MIPOL1 MLLT1 MMGT1 MOSPD1 MRPL3 MRRF MYO9A NAA50 NDRG3 NEGR1 NFAT5 NHSL2 NICN1 NIT1 NOCT NOD2 NOL4L NPAS3 NPEPPS NSD3 NT5C3A OCLN OTUD7B P4HA1 PAK3 PCDH7 PDE7A PDK4 PEG10 PIGS PIGV PIP4K2A PITX2 PKM PLAG1 PLEKHB2 PLEKHO1 PLXNA2 POGLUT3 POLR3D POMT2 PRKRA PTPRB PXMP4 RAD21 RALY RAP1GAP2 RASSF5 RBM47 RBP5 RFXAP RGMA RIMKLA RIMS1 RNF103-CHMP3 RPL17-C18orf32 RRAGC SATB1 SERP1 SESN2 SLC12A6 SLC13A5 SLC1A5 SLC25A29 SLC25A34 SLC25A51 SLC29A4 SLC35A4 SLC39A8 SLC41A1 SLC4A8 SLC52A2 SLC7A1 SLC9A6 SMARCD1 SMYD4 SNX13 SORCS1 SORT1 SOX6 SP2 SPOCK2 SPRY2 SSR2 ST6GALNAC4 STK24 STN1 STRN STX16 SUCLA2 SUSD6 TBC1D10B TBC1D22B TBR1 TEAD3 TFDP2 TFE3 TP53 UBE2G1 USP46 USP53 VAMP3 WDR55 XIAP ZBTB41 ZNF668 ZNF703 ZNF827
Column: FEB4-9-1869-s001.xlsx-TargetScan7-Target_gene
Caption: found that CDC25A is a candidate target gene for miR‐122‐5p (Fig. 3A and Table **S1**)  Table S1. Using TargetScan database to predict downstream targets of microRNA‐122‐5p  Click here for additional data file

Paper: PMC6823283
